Paper: PMC5367345
Gene lists read by software from the paper's tables and supplementary files (Rummagene). Names were converted to human gene symbols, whatever the organism studied; row order is not kept.

Column: mmr-15-03-1087.nxml--Gene_symbol
Caption: 20 downregulated genes. The 10 most significantly up- or downregulated genes are listed in **Table I**  Top 10 most significantly up- or downregulated differentially expressed genes in triple-negative breast cancer compared with normal tissueUpregulated genesBIRC5MYBL2TOP2ACDC2MMP9CHEK1SPP1TYMSE2F1PCNADownregulated genesIGFBP6ESR1DLC1EGR1IGF1TGFBR3PPARGNGFRCD34FOS
Genes (19): PPARG, FOS, SPP1, MYBL2, CD34, DLC1, E2F1, EGR1, BIRC5, TYMS, IGF1, TOP2A, ESR1, IGFBP6, CHEK1, NGFR, MMP9, PCNA, TGFBR3
